Paper: PMC3280408
Gene lists read by software from the paper's tables and supplementary files (Rummagene). Names were converted to human gene symbols, whatever the organism studied; row order is not kept.

Column: v1.xml-Table_1-Deficiency
Genes (7): IKBKG STAT1 TICAM1 TLR3 TRAF3 TYK2 UNC93B1
